Paper: PMC9145488
Source: Rummagene, which extracts columns of genes from supplementary tables. Genes are given as human symbols even where the study used another organism, and not in the table's order.

Column: pharmaceutics-14-01034.nxml--
Caption: the ratio of the lipids in the formulation, a study design as shown in **Table 3**  Formulation compositions for optimization of the lipid content and lipid ratioDay 1F1F2F3F4F5F6F7F8F9
Genes (7): ATP5PF, F2, F3, F5, F7, F8, F9
